Paper: PMC7072926
Source: Rummagene, which extracts columns of genes from supplementary tables. Genes are given as human symbols even where the study used another organism, and not in the table's order.

Column: ijms-21-01319.nxml--Gene_Target
Genes (5): NOD2, TAB2, TRAF6, AXL, RNF123
